Paper: PMC12347907
Gene lists read by software from the paper's tables and supplementary files (Rummagene). Names were converted to human gene symbols, whatever the organism studied; row order is not kept.

Column: ijms-26-07300.nxml-Table_1-Gene_Biomarker
Genes (10): AKT1, BRAF, ERBB2, ESR1, NTRK1, NTRK2, NTRK3, PIK3CA, PTEN, RET
